Paper: PMC3061893
Gene lists read by software from the paper's tables and supplementary files (Rummagene). Names were converted to human gene symbols, whatever the organism studied; row order is not kept.

Column: 1742-6405-8-12.nxml--Unnamed_6
Genes (5): ATP5PF, F2, F3, F5, F7

Column: 1742-6405-8-12.nxml--Unnamed_7
Genes (5): BAG6, C6orf47, CLIC1, GPANK1, MSH5
